Source: Rummagene, which extracts columns of genes from supplementary tables. Genes are given as human symbols even where the study used another organism, and not in the table's order.

Genes (10): CA4, COL10A1, CPA1, GPAM, KIF4A, LYVE1, MMP11, MYOC, NEK2, PKMYT1
Column: fbinf-05-1644695.nxml-TABLE_4-Gene

Genes (23): ABCA10, AKR7A3, CDH19, CHRNA6, COX7A1, CST2, CXCL5, DEGS2, DEPDC1, DUSP1, EGR1, EGR3, FOS, FOSB, FOXA1, FREM1, GDF5, HFM1, KCNA1, KCNK15, KLK5, MMP10, SLC60A1
Column: fbinf-05-1644695.nxml-TABLE_5-Gene

Genes (20): BICDL1, CXCL2, DMD, FAM13A, GABRD, HSD17B6, KLHL31, MTURN, NIPSNAP3B, PAFAH1B3, POC1A, PRR19, RECQL4, RUSC1, SIK2, SLC35A2, SLC50A1, SORBS1, SPTBN1, TMEM220
Column: fbinf-05-1644695.nxml-TABLE_6-Gene

Genes (23): AKR7A3, CDH19, CHRNA6, CST2, CXCL5, DEGS2, DEPDC1, DUSP1, EGR1, EGR3, FGF2, FOS, FOSB, FOXA1, FREM1, GDF5, HCN2, HFM1, KCNA1, KIT, KLK7, MMP10, YES1
Column: fbinf-05-1644695.nxml-TABLE_8-Gene

Genes (5): AKR7A3, COX7A1, DEGS2, EGR1, FOXA1
Column: fbinf-05-1644695.nxml-TABLE_9-Gene_of_interest

Paper: PMC12488574
